Gene lists read by software from the paper's tables and supplementary files (Rummagene). Names were converted to human gene symbols, whatever the organism studied; row order is not kept.

Genes (1124): ABR, ACD, ACOT7, ACTB, ACTMAP, ADAM11, ADAMTS1, ADAMTS15, ADAP1, ADCY7, ADGRB1, ADGRB2, ADGRE1, ADGRL2, ADRB2, AGAP3, AHDC1, AHNAK, AKR7A2, AKT1, ALCAM, ALDH2, ALDH3B1, ALOXE3, AMHR2, ANK1, ANKH, ANKLE1, ANKRD11, ANKRD17, ANP32A, ANP32B, ANTXRL, AP1B1, AP3B1, APC, APC2, APP, APRT, ARFGAP1, ARHGAP27, ARHGAP35, ARHGAP4, ARHGAP45, ARHGEF16, ARHGEF19, ARHGEF26, ARID3A, ARL8B, ARMC7, ARX, ASAP1, ASCL2, ASIC2, ASPNAT, ATG16L2, ATG9B, ATN1, ATP1A3, ATP1B1, ATP4B, ATP5F1D, ATP5MC2, ATP8B2, ATP9A, ATXN2, ATXN7, AVEN, AXIN1, AZIN1, B3GNT8, BAIAP2, BAIAP3, BARHL2, BAZ2A, BBC3, BBX, BCAS4, BCL11A, BCL11B, BCL2L11, BCL6B, BCL7B, BCOR, BDH1, BDKRB2, BHLHE41, BHMT, BICRAL, BLVRB, BMF, BMP4, BMP8A, BRD3, BRINP1, BRINP2, BST2, C11orf68, C15orf62, C16orf86, C19orf25, C19orf33, C19orf81, C1QTNF6, C20orf144, C20orf204, C2CD4D, C4orf50, C4orf51, C6orf132, CACNA1E, CACNG4, CADM1, CADPS, CALML6, CAMK2N1, CAMKK2, CANT1, CAPN2, CAPN9, CAPNS1, CARM1, CARNS1, CASKIN2, CASTOR1, CATSPER1, CAV3, CBFA2T2, CBLN2, CBX4, CBX7, CBY3, CCDC194, CCDC57, CCDC9, CCHCR1, CCM2L, CCND1, CD160, CD300A, CD9, CDADC1, CDC20B, CDC42EP4, CDC42EP5, CDC50B, CDCA7L, CDH1, CDHR2, CDK5, CDKN1A, CDR2L, CENPI, CENPX, CFAP157, CFAP263, CFAP73, CFD, CHD4, CHD5, CHD6, CHD9, CHMP4B, CHRM4, CHRNA6, CHST12, CIC, CIITA, CIRBP, CKB, CLDN15, CLDN17, CLDN5, CLEC11A, CLECL1, CLPP, CNFN, CNN2, CNOT12, CNTFR, COL1A1, COL2A1, COL9A3, COMP, COMTD1, CORO6, COXFA4L2, CPLX2, CPLX4, CPT1A, CRACR2B, CRAT, CREB3L3, CREBRF, CRH, CROCC, CRY2, CRYBA2, CRYM, CSK, CSNK1G2, CTF1, CTIF, CTNND2, CTTNBP2NL, CXCR5, CYB561, CYB5R1, CYBRD1, CYFIP1, CYTH1, CYTIP, DAB2IP, DACH1, DAGLA, DAP3, DAZAP1, DBN1, DCAF5, DCAF7, DCTPP1, DDX27, DEGS2, DHRS3, DHX15, DHX36, DIDO1, DLX4, DLX5, DMRTA1, DMTN, DNAAF2, DNAAF8, DNAJA1, DNAJB12, DOT1L, DSCAM, DTX1, DUS3L, DUSP14, DUSP15, DUSP8, DYNC2I1, DYNLRB2, E2F3, ECPAS, EDN2, EEF1A2, EEF2, EEF2K, EEIG1, EEIG2, EFNA3, EGR4, EHD1, EIF2S3, EIF3B, ELF2, ELF4, ELL, ELOVL5, ELOVL6, EML4, EMP2, EMP3, EPB41L4B, EPHA3, EPHB3, EPHB4, EPN3, EPOP, EPOR, ERBB2, ERBB4, ERC2, ERVH48-1, ESR1, ESRP1, ESRRG, ETV2, ETV4, ETV5, EVA1C, EVI5, EXOSC2, FAAP20, FABP3, FABP6, FAM107A, FAM110A, FAM110D, FAM131A, FAM174B, FANK1, FASN, FAT1, FBLN1, FBXL14, FBXL8, FBXO27, FBXO46, FCRLB, FER, FFAR1, FGD3, FGF14, FGF3, FGF8, FGF9, FHIP1A, FHOD1, FIGNL1, FKBP1B, FKBP5, FLYWCH1, FOXA1, FOXH1, FOXJ2, FOXK1, FOXK2, FOXP2, FSTL4, FURIN, FXYD1, FXYD4, FZD2, FZD8, GABBR2, GADD45B, GALNT12, GARIN6, GARNL3, GATAD2A, GATD1, GGACT, GIGYF1, GJD3, GLI2, GLI3, GLTPD2, GMPS, GNAQ, GNG13, GNGT2, GNL1, GORASP2, GPR137, GPR142, GPR146, GPR179, GPR37L1, GPR84, GPR87, GPX2, GRAMD1B, GRAMD2A, GRAMD4, GRB7, GRHL2, GRIN1, GRIN2C, GRIN2D, GRINA, GRTP1, GSG1, GSS, GTF3A, GUCD1, GUCY2D, GZMB, H1-0, H1-2, H2BC17, H2BC21, H4C8, H4C9, HAGHL, HAPLN2, HBZ, HDGF, HDHD5, HECTD4, HELT, HES3, HES7, HEY1, HIVEP3, HK1, HLF, HMGN5, HMMR, HMSD, HNF1B, HNRNPA1, HNRNPAB, HOOK2, HOXB4, HOXC11, HPCA, HR, HRC, HS3ST6, HS6ST1, HSBP1L1, HSD11B1L, HSD17B1, HSD17B10, HSP90AB1, HSPA1L, HSPA6, HSPB1, HTR2A, HTT, HUS1, ID2, ID3, IER5, IER5L, IFITM10, IFNGR2, IFT27, IGDCC3, IGHMBP2, IL12RB1, IL17REL, IL26, ILF3, INPP5E, INPP5J, INSR, IQSEC1, IRAK2, IRF1, IRF2BP1, IRF2BPL, IRS1, ISG15, ISG20L2, ISOC2, ITGA2B, ITPKC, ITPR3, IVNS1ABP, JADE2, JAK1, JPH2, JUNB, JUP, KAT6A, KAZALD1, KCNC3, KCNH2, KCNIP3, KCNK2, KCNN1, KCNN4, KCNQ1, KCNQ5, KCNS3, KCTD15, KCTD2, KCTD20, KCTD3, KDM3B, KDM4B, KDM6B, KDM7A, KIAA0232, KIAA0513, KIF25, KIF26B, KIT, KLF1, KLF4, KLF5, KLF9, KLHL15, KLHL24, KLHL31, KLHL8, KLK15, KLLN, KMT2A, KMT2D, KMT5A, KPNA2, KTN1, LATS1, LATS2, LCN12, LDB1, LDB3, LDLR, LENG1, LEUTX, LGALS1, LHX4, LIMD1, LIN7A, LKAAEAR1, LLGL2, LMF2, LMNB1, LMO1, LMO4, LMTK3, LMX1A, LOXHD1, LRATD1, LRFN3, LRIG1, LRP5, LRP8, LRRC24, LRRC71, LRRC8D, LRRFIP1, LTBP3, LTBP4, LTC4S, LURAP1L, LY6L, LYPD3, LYZL6, MAD1L1, MAFB, MAFK, MAK16, MAML3, MAMLD1, MAMSTR, MAP1LC3A, MAP1LC3B, MAP2K3, MAP3K12, MAP3K6, MAP7D1, MAPK11, MAPK8IP1, MAPK8IP2, MAPKAPK2, MARS2, MARVELD1, MAST1, MATN4, MB, MBLAC2, MBOAT2, MC5R, MCC, MCEMP1, MCL1, MECOM, MEF2B, MEF2D, MEGF6, MELK, MEX3D, MGAT5, MGLL, MICALL2, MIDN, MKNK2, MLKL, MLLT1, MLLT3, MLPH, MLXIPL, MMP15, MMP17, MNT, MOB3A, MOB3B, MOG, MORC4, MORN3, MOSMO, MPPED2, MPZL1, MRM1, MROH6, MRPL48, MRPS15, MRPS16, MRRF, MRTFA, MSI2, MTCL2, MTCL3, MTERF4, MTMR1, MTMR4, MXI1, MXRA5, MXRA8, MYBPC3, MYCBP2, MYH14, MYMK, MYO15B, MYO5B, MYO5C, MYOZ3, MZB1, NAA30, NAB2, NACC2, NADK, NAGS, NANOS2, NANS, NAPA, NASP, NAT16, NAV1, NAXD, NBEAL2, NCAPH, NCDN, NCOA2, NCR3LG1, NECTIN2, NEFH, NEK7, NEXMIF, NFASC, NFATC2IP, NFE2L3, NFIA, NFIB, NFIC, NFKB2, NFKBIL1, NHERF1, NHERF2, NHSL1, NIBAN2, NIBAN3, NINJ1, NKX2-1, NKX2-3, NKX3-2, NLGN1, NLGN3, NOL3, NOP53, NOTO, NOTUM, NOXO1, NPAS1, NPAS4, NPBWR1, NPC2, NR1D1, NR4A1, NR5A2, NRARP, NRTN, NSD3, NTMT1, NUAK2, NUFIP1, NUFIP2, NUMA1, NUMBL, NUP58, NXNL2, OAZ1, OCEL1, OGT, OLFM2, ONECUT2, OPALIN, OR1D5, OR6S1, OSBP2, OTOF, OTP, P2RY11, PABPC4, PACSIN1, PACSIN2, PAK4, PAPPA2, PAQR4, PARK7, PATZ1, PAWR, PAX2, PAX9, PC, PCDH1, PCDH7, PCDH8, PCDHB1, PCGF5, PDCD7, PDE12, PDE2A, PDIA5, PDLIM1, PER2, PERCC1, PERM1, PFN2, PFN3, PGBDF, PHF12, PHF2, PHLDA3, PHLDB1, PHLPP1, PIK3C2B, PIK3IP1, PIK3R2, PIP4K2A, PISD, PITX2, PKN1, PLAC9, PLAUR, PLD4, PLD6, PLEC, PLEKHA6, PLEKHB2, PLEKHF1, PLEKHO2, PLPP2, PLXNA1, PLXNA2, PLXNB2, PLXND1, PMEPA1, PNKP, PNPLA2, POGK, POLD4, POLL, POLR2E, POMT1, POU2F1, POU3F2, POU5F1, PPCDC, PPFIA3, PPIG, PPP1R3E, PPP6R1, PQBP1, PRAM1, PRCD, PRDM7, PRDM8, PRELP, PRICKLE3, PRKCG, PRLR, PRMT1, PROB1, PRPH, PRRT1B, PRSS16, PRSS27, PRSS8, PSD2, PSD4, PSMG3, PSMG4, PTAFR, PTGES, PTGR1, PTGS1, PTH1R, PTH2, PTMA, PTPN18, PTPRF, PTPRK, PTRH1, PTTG1IP, PTTG2, PTX3, PYDC2, PYURF, QSOX1, QTRT1, R3HDM4, RAB1B, RAB35, RAB40C, RABAC1, RAD54L2, RAI1, RALGDS, RAP1GAP2, RAP2C, RAPGEF1, RAPGEF5, RARG, RASEF, RASGEF1A, RASGEF1C, RASIP1, RBM20, RBPJ, RCC2, RCCD1, RDH5, REM2, RENBP, RET, RETREG3, RFC2, RGS14, RGS3, RHBDF1, RHO, RHOBTB1, RHOC, RHOU, RHOV, RIMS1, RIPK1, RNF126, RNF207, RNF212B, RNF220, RNF38, ROPN1, ROR2, RPGRIP1, RPN1, RPRD2, RPS6KC1, RRAS2, RREB1, RRP12, RSRC2, RXRA, S100A11, SAFB2, SAMD10, SAMD11, SAT1, SAXO5, SBK2, SCARF1, SCARF2, SCGB3A1, SCN4B, SCNN1B, SCOC, SCYGR1, SEC61G, SECTM1, SEMA4C, SEMA5A, SEMA5B, SEMA6B, SERINC2, SERTAD1, SETD1B, SFN, SFPQ, SFXN3, SGMS1, SH2B2, SH3BP2, SH3BP4, SH3GL1, SH3GLB2, SH3PXD2B, SHANK1, SHANK2, SHH, SHKBP1, SHOX2, SHROOM3, SIPA1L2, SIPA1L3, SIRT1, SIRT7, SIX1, SKI, SLAIN2, SLC12A4, SLC16A11, SLC16A9, SLC1A1, SLC25A10, SLC25A28, SLC25A29, SLC25A36, SLC25A37, SLC25A5, SLC26A9, SLC27A5, SLC30A2, SLC39A4, SLC44A5, SLC52A3, SLC5A5, SLC6A15, SLURP1, SMAD6, SMIM10, SMIM12, SMIM20, SMIM24, SMOX, SMPD3, SMURF1, SNORC, SNX17, SNX32, SOCS3, SORBS2, SORCS3, SOS1, SOWAHB, SOX3, SOX4, SP1, SP8, SPACA6, SPACDR, SPAG4, SPATA13, SPATA31C1, SPDEF, SPIRE2, SPMAP2L, SPMIP1, SPRED2, SPRY2, SPTBN2, SPTBN4, SREBF1, SRF, SRP9, SRPK1, SRRM3, SSBP4, SSC5D, ST3GAL1, ST8SIA4, ST8SIA6, STC2, STIM1, STK11, STK24, STK3, STK36, STK40, STMN3, STMN4, STXBP1, SUN1, SUN2, SYNE1, SYNGAP1, SYNGR2, SYNGR3, SYNJ2, SYT5, SYT8, SYTL1, TAB3, TACC3, TAF5, TAPBP, TASOR, TBC1D10A, TCFL5, TCHH, TEAD3, TECR, TEX15, TEX19, TEX44, TFAP2C, TFR2, TGFB3, TGFBR3L, TGIF1, THRA, TICAM1, TJAP1, TJP3, TLCD3B, TLDC2, TLE2, TLE6, TLK1, TLR5, TLX1, TMED9, TMEM106A, TMEM109, TMEM134, TMEM14C, TMEM181, TMEM217, TMEM270, TMEM53, TMIGD3, TNFAIP2, TNFRSF18, TNFRSF1A, TNFSF18, TNS4, TOB2, TOR4A, TP53INP2, TP53TG5, TPM3, TRAF7, TRAM2, TRANK1, TRAPPC9, TRIM2, TRIM62, TRIM67, TRIM72, TRIO, TRIOBP, TSC22D1, TSC22D3, TSHZ1, TSPAN14, TTC39A, TTC9B, TUBA1C, TUBB2A, TUBB3, TUBB4A, TUBB8, TXNDC17, TXNRD1, TYRO3, U2AF2, UBA1, UBALD1, UBE2G2, UCK2, UHRF1, UNC5A, UNC5CL, UNKL, UPF3A, UQCC2, URM1, USHBP1, USP10, USP2, USP3, UST, UTRN, VASH2, VASP, VCAN, VEGFB, VGF, VGLL4, VIM, VPS13D, VSTM2A, VSX2, WAS, WBP1L, WDR27, WFS1, WNT11, WNT2B, XRCC5, YIF1A, YY1, ZBTB2, ZBTB7B, ZBTB8B, ZC3H11B, ZC3H4, ZC4H2, ZDHHC17, ZDHHC3, ZFHX3, ZFP36, ZFP36L1, ZFPM1, ZFTA, ZFX, ZFYVE19, ZHX2, ZMIZ1, ZNF217, ZNF219, ZNF287, ZNF296, ZNF33B, ZNF385A, ZNF398, ZNF414, ZNF423, ZNF430, ZNF467, ZNF48, ZNF512B, ZNF557, ZNF57, ZNF579, ZNF587, ZNF598, ZNF648, ZNF652, ZNF703, ZNF777, ZNF782, ZNF792, ZNF827, ZNF839, ZP3, ZSWIM6, ZXDA
Column: 41586_2026_10886_MOESM3_ESM.xlsx-Supplementary_Table_2-Unnamed_1

Genes (945): ABCC6, ABCG1, ABR, ABTB2, ACACB, ACD, ACOX3, ADAM11, ADCY7, ADISSP, ADRA1D, ADRB2, AFG3L2, AGAP3, AGO2, AGRN, AHDC1, AHNAK, AHSA1, AHSG, AJM1, AKAP14, AKT2, ALCAM, ALLC, AMZ1, ANKLE1, ANKRD11, ANO8, ANP32B, ANTXRL, ANXA11, AP2S1, APC, ARFGAP1, ARFIP1, ARHGAP27, ARHGAP35, ARHGAP45, ARHGEF1, ARHGEF19, ARID2, ARID3B, ARMC7, ARSG, ARX, ASCL2, ASCL5, ASMT, ATG16L1, ATG16L2, ATP11C, ATP5MC2, ATP8B2, ATP9A, ATXN2, AVEN, B3GALT4, B3GNT8, BAG3, BAIAP2, BAIAP3, BARHL1, BAZ2A, BBC3, BBX, BCAR1, BCAS4, BCL11B, BCL7A, BCL9L, BCOR, BCORL1, BDH1, BFAR, BHLHE22, BHLHE41, BHMT, BICRAL, BLACAT1, BMF, BMP4, BMP7, BMP8A, BRD4, BRWD1, C14orf132, C19orf25, C19orf33, C19orf81, C1QTNF6, C20orf144, C20orf204, C2CD4D, C4orf51, C6orf89, CAB39L, CABLES2, CABP1, CABP4, CACNG4, CADM1, CALML6, CALY, CAMK2N1, CAMK2N2, CAND2, CAPN1, CAPN9, CAPNS1, CARNS1, CASQ2, CASZ1, CATSPERZ, CBX4, CBX7, CCDC102A, CCDC177, CCDC194, CCDC33, CCDC9, CCM2L, CCND1, CDC42BPG, CDC42EP4, CDC42SE1, CDHR2, CDK5, CDK6, CDKN1A, CDKN2C, CDR2L, CELSR2, CENPI, CENPO, CENPX, CFAP263, CFAP73, CFD, CHD4, CHD7, CHRNA5, CHST3, CIRBP, CIZ1, CKAP5, CKB, CLDN15, CLDN9, CLEC11A, CLPX, CLTC, CMSS1, CNFN, COA1, COL1A1, COL2A1, COMP, COMT, COMTD1, CORO6, CPEB2, CPEB3, CPLX2, CPT1A, CREBRF, CRH, CRIP1, CROCC, CRY2, CSAD, CSK, CSTF1, CTC1, CTF1, CTIF, CTTN, CTTNBP2NL, CYB561, CYB561D1, CYP19A1, CYP24A1, CYTH1, CYTIP, DAB2IP, DAP3, DAZAP1, DBN1, DBNDD1, DCAF5, DDC, DEF6, DEFB121, DEGS2, DENND3, DHRS3, DHX36, DIO3, DLGAP4, DLX5, DMPK, DMTN, DNAAF2, DNAJA1, DNAJB12, DNAJB6, DNAJC5, DNAJC6, DOT1L, DSCAM, DTNA, DTX1, DUS3L, DUSP8, DYNC2I1, DYNLL1, DYNLRB2, EBF3, ECPAS, EDN2, EEF2, EEF2K, EEIG1, EEIG2, EFCAB11, EFHC1, EFNA3, EGR2, EHD1, EHD2, EHMT1, EIF1AD, EIF2S3, EIF4A1, ELF2, ELF4, ELFN1, ELOVL6, EOMES, EPAS1, EPB41L4B, EPHA3, EPN3, EPOR, EPS8L1, ERC2, EREG, ERLEC1, ESR1, ESRP1, ESRRG, ETV2, EVI5, EVI5L, EXOC3L4, EXOSC2, F11R, F2RL3, FAAP20, FAM107A, FAM110A, FAM111B, FAM131A, FAM151B, FAM174B, FANCC, FBLN1, FBXL8, FBXO27, FCRLB, FER, FEV, FGF6, FIGNL1, FLAD1, FLII, FLNA, FLYWCH1, FOSL2, FOXA1, FOXH1, FOXJ2, FOXK1, FOXP4, FRMD1, FSTL3, FSTL4, FXYD1, FXYD4, FZD5, G6PC3, GALNT6, GARNL3, GATA2, GATAD2A, GCGR, GET4, GFRA1, GIGYF1, GIPC1, GLIS2, GLTPD2, GMEB1, GNAS, GNB3, GNG13, GNGT2, GNL1, GPR101, GPR132, GPR137, GPR153, GPR155, GPR4, GPR84, GPRIN3, GPX5, GRAMD1B, GRB7, GRHL2, GRIK2, GRIN1, GRIN2D, GRM4, GSE1, GSG1, GTF3A, H1-0, H2AC6, H2AX, H2BC5, HAGHL, HDGF, HDHD5, HECTD4, HLA-E, HMG20B, HMGB3, HMGN4, HPCA, HPCAL4, HR, HRC, HS6ST1, HSD11B1L, HSD17B6, HSP90AB1, HSPA1B, HSPB1, HTT, IBA57, ID2, IER5, IER5L, IFITM10, IFT140, IFT27, IGDCC3, IGF1R, IGFLR1, IL12RB1, IL17REL, IL26, IL4R, ILF3, ING1, ING2, INPP5A, INPP5E, INPP5K, INSIG1, INSL3, INSR, IPO7, IQSEC1, IRAK2, IRF1, IRF2BPL, IRF8, IRS1, ISG15, ISG20L2, ISOC2, ITGA2B, ITPR3, JADE2, JUN, JUNB, JUND, KAZALD1, KCMF1, KCNAB2, KCNC3, KCNIP2, KCNN1, KCNS3, KCTD2, KCTD20, KDM2A, KDM3A, KDM5B, KDM6B, KDM7A, KHSRP, KIAA0040, KIAA0232, KIAA1671, KIF25, KIF26B, KIF5C, KIFC2, KIT, KLF1, KLF4, KLF9, KLHL15, KLHL24, KLHL31, KLLN, KMT2A, KMT5A, KPNA2, KTN1, LAMP1, LAMP2, LATS2, LCN12, LDB3, LDLR, LDLRAP1, LENG1, LEUTX, LGALS1, LGMN, LHFPL2, LHX4, LIF, LIN7A, LKAAEAR1, LMBR1, LMNB1, LMO4, LMTK3, LPCAT4, LRCH1, LRFN3, LRP5, LRP8, LRRC1, LRRC24, LRRC49, LRRFIP1, LTBP1, LTBP3, LTBP4, LTC4S, LURAP1L, LY6E, LYPD3, MACROH2A2, MAFB, MAML3, MAMSTR, MAP1LC3A, MAP1LC3B, MAP2K3, MAP3K6, MAP4, MAP7D1, MAPK8IP1, MAPKAPK2, MAST1, MATN4, MCUB, MECOM, MED27, MEF2B, MEF2D, MEIS3, MELK, MESP2, MEX3B, MEX3D, MGA, MICAL3, MICALL2, MLPH, MMP15, MMP17, MOAP1, MORN3, MOSPD3, MOV10, MPV17, MPZL1, MRM1, MRPL48, MRPS18A, MRPS5, MRTFA, MSANTD3, MTA2, MTCL2, MTCL3, MTERF4, MTMR4, MTRFR, MUC4, MUL1, MXI1, MXRA8, MYH14, MYH16, MYL6, MYO15B, MYOF, MYOZ3, NAB2, NABP1, NADSYN1, NAGS, NANS, NAT16, NAV1, NAV2, NBEAL2, NCOA2, NDUFC1, NECAP1, NEFH, NEK7, NFASC, NFATC2IP, NFKB2, NHERF1, NHERF2, NIBAN2, NIBAN3, NINL, NIPAL2, NKX3-2, NOL3, NOP53, NOTCH3, NOTO, NOXO1, NPHS1, NQO2, NR1D1, NR4A1, NRSN2, NRTN, NT5DC4, NTMT1, NTNG2, NUFIP1, NUMA1, NUP85, OCSTAMP, OGT, ONECUT2, OPTC, OR10D3, OR1D5, OSBP2, OTOF, OTP, OTUB1, P4HB, PABPC4, PACSIN1, PAICS, PAK4, PANX2, PARD6B, PATZ1, PC, PCDH7, PCDH8, PCF11, PDAP1, PDE4A, PDGFA, PERM1, PFKFB3, PFN2, PFN3, PHF12, PHF2, PHLDA3, PHLDB1, PHLDB3, PHLPP1, PIEZO1, PIK3C2B, PIK3IP1, PIM3, PIP4K2A, PISD, PITX2, PLAUR, PLD4, PLEC, PLEKHA6, PLEKHB2, PLEKHH3, PLPP2, PLXNA1, PMEPA1, PNLIPRP2, PNP, PNPLA2, PNPT1, POGZ, POLD4, POLL, POMT1, PPFIA3, PPL, PPM1D, PPM1G, PPP1R26, PPP1R3E, PPP3CA, PQBP1, PRAM1, PRELP, PRKCD, PRKCE, PRKG2, PRMT1, PRPH, PRR20G, PRR7, PRRC2B, PRRT1B, PRSS16, PRSS8, PSD, PTGR3, PTH1R, PTH2, PTMA, PTPN18, PTPRF, PTPRU, PTRH1, PTTG1IP, PTTG2, QTRT1, RAB35, RABGAP1L, RAD54L2, RAI1, RAP1GAP, RAP1GAP2, RAPGEF2, RASEF, RASGEF1A, RASIP1, RBM38, RBMS1, RCN3, RDH11, RDH5, REM2, RET, RFC3, RGS14, RGS3, RHBDF1, RHOC, RIPK1, RNF212B, RNF213, ROPN1, RPGRIP1, RPN1, RPS23, RREB1, RUNX2, RXRA, S100A11, S1PR2, SAMD1, SAMD10, SAMD4A, SAXO5, SCARB1, SCARF1, SCGB3A1, SCML1, SCN4B, SDC2, SDHAF1, SEC31A, SELENOM, SEMA5A, SERINC2, SETD1B, SF3B3, SFN, SFPQ, SFXN3, SFXN5, SH2B2, SH2D7, SH3BP2, SH3BP4, SH3GLB2, SHANK1, SHANK2, SHC1, SHH, SHKBP1, SHOX2, SHROOM3, SIGLEC16, SIRT1, SIX4, SKI, SKIDA1, SLC12A2, SLC12A4, SLC16A14, SLC16A9, SLC19A1, SLC22A31, SLC22A4, SLC22A6, SLC25A10, SLC25A25, SLC25A28, SLC25A5, SLC30A1, SLC38A8, SLC39A4, SLC5A3, SLC5A5, SLC8B1, SMAD6, SMG9, SMIM10, SMIM20, SMOX, SMPD3, SMURF1, SOCS3, SORBS3, SOS1, SOWAHB, SOX3, SOX4, SP8, SPACA6, SPACDR, SPAG4, SPC24, SPIRE2, SPRED2, SPSB1, SPSB2, SPTBN2, SRA1, SRCIN1, SRF, SRRM3, SSBP4, SSC5D, ST3GAL6, ST8SIA4, ST8SIA6, STAG2, STAU1, STC2, STIM1, STK3, STKLD1, STMN3, STXBP1, SULT2B1, SUV39H1, SVIL, SYNE1, SYNGAP1, SYNGR1, SYNGR3, SYT2, SYT7, SYTL1, TAF5, TBC1D10A, TBX5, TCEAL1, TCEANC, TCHH, TEAD4, TECR, TENM4, TESMIN, TEX19, TFAP2C, TFR2, TGDS, THAP4, THBS3, THNSL2, TIAM1, TICAM1, TJP3, TKT, TLDC2, TLE1, TLE2, TMED2, TMED9, TMEM109, TMEM120B, TMEM134, TMEM158, TMEM181, TMEM217, TMEM270, TMEM53, TMPRSS9, TMSB10, TMUB2, TNFAIP2, TNFRSF12A, TNFRSF25, TNFSF11, TNS3, TOP1, TP53I11, TP53INP2, TP53TG5, TPCN2, TRADD, TRAM2, TRANK1, TRAPPC9, TRIM2, TRIM27, TRIM33, TRIM37, TRIM62, TRIM65, TRIO, TRNP1, TSC22D1, TSC22D3, TSEN2, TTC39A, TTC9B, TUBA1C, TUBB3, TUBB4A, TUBB8, TUFM, TXNL4B, TXNRD1, TYRO3, UBE2G1, UBE2G2, UBR3, UCKL1, UCP2, UEVLD, UNC93B1, UPP1, URM1, USP10, USP9X, UST, VASP, VAV2, VAX2, VCL, VEGFB, VGF, VGLL4, VILL, VIM, VMA21, WAS, WASF1, WDR27, WDR41, WDR6, WDR90, WDR97, WEE1, WHRN, WIZ, WNT2B, WNT9A, XPO7, XRCC5, YPEL2, YRDC, YY1, ZBTB2, ZBTB7B, ZBTB8B, ZC3H12A, ZC3H12D, ZCCHC4, ZDHHC17, ZDHHC19, ZFHX3, ZFP36, ZFP36L1, ZFPM1, ZFYVE28, ZHX2, ZMIZ1, ZMYM2, ZNF185, ZNF217, ZNF219, ZNF287, ZNF311, ZNF414, ZNF430, ZNF467, ZNF48, ZNF512B, ZNF552, ZNF557, ZNF575, ZNF579, ZNF598, ZNF648, ZNF710, ZNF736, ZNF750, ZNF782, ZNF79, ZNF792, ZNF808, ZNF827, ZNF865, ZP3, ZSWIM6, ZXDB
Column: 41586_2026_10886_MOESM3_ESM.xlsx-Supplementary_Table_2-Unnamed_2

Genes (461): ABR, ACTB, ACTG1, ADAM11, ADAMTS15, ADAT3, ADGRB1, AFG2B, AHDC1, AHNAK, ANP32A, ANP32B, ANTXRL, ANXA2R, APP, ARHGAP45, ARHGEF19, ASMT, ATP4B, ATP8B2, ATXN2, AVEN, BAIAP3, BAZ2A, BBC3, BCL11B, BCL6B, BCOR, BDH1, BHLHE41, BHMT, BMF, BMP8A, C11orf68, C19orf25, C19orf81, C1QTNF6, C20orf144, C20orf204, C2CD4D, C4orf50, C4orf51, CADPS, CALML6, CAMK2N1, CAMLG, CAPN9, CAPNS1, CARNS1, CBX7, CCDC194, CCDC33, CCDC9, CCM2L, CCND1, CD300A, CDC20B, CDC42EP4, CDHR2, CDKN1A, CDR2L, CENPI, CEP170B, CFAP73, CFD, CHD4, CHD9, CIC, CIITA, CIRBP, CKB, CLEC11A, CNFN, COL1A1, COMP, COMTD1, CORO6, COXFA4L2, CPT1A, CRACR2B, CREB5, CREBRF, CRH, CROCC, CSK, CTBP1, CTDSP1, CTNND2, CYB561, CYBRD1, DCUN1D4, DEDD2, DEGS2, DGCR8, DLX5, DNAJB12, DOT1L, DSCAM, DUS3L, DUSP8, DYNC2I1, EEF2K, EFNA3, ELF2, ELF4, ELK3, ELOVL5, ELOVL6, ENTR1, EPC2, EPHB4, EPOR, ERVH48-1, ESRRG, ETV2, EVI5, EXOSC2, FAAP20, FAM117B, FAM3B, FAM89B, FAT1, FBLN1, FBXL8, FBXO27, FCRLB, FER, FKBP5, FLYWCH1, FOSL2, FOXH1, FOXJ2, FOXK1, FOXP2, FXYD1, FXYD4, GADD45G, GALNT18, GLTPD2, GMPS, GNGT2, GNL1, GPR137, GPR153, GPR84, GRHL2, GRIN1, GRIN2C, GRIN2D, GSE1, GSG1, GUCY2D, H2BC21, HAGHL, HBZ, HCN3, HDHD5, HMG20B, HOOK2, HOXB4, HR, HRC, HSD11B1L, HSD17B10, HSPA6, HSPB1, HTT, HUNK, ID2, IER5, IFT140, IL12RB1, IL17REL, ILF3, ING1, ING2, INSIG1, IQSEC1, IRF1, IRF2BPL, ISG15, IVNS1ABP, JADE2, JADE3, JAG2, JAK1, JUNB, KAT6A, KAZALD1, KCNC3, KCNN1, KCNS3, KCTD2, KCTD20, KDM6B, KHDRBS1, KIAA0232, KIF14, KLF1, KLF4, KLF9, KLHL15, KLHL24, KLHL31, KLLN, KMT2A, KMT5A, KPNA2, KREMEN2, LCN12, LDB3, LENG1, LEUTX, LGALS1, LHX4, LKAAEAR1, LMF2, LMNB1, LMO4, LMTK3, LMX1A, LRFN3, LRP5, LRP8, LRRC24, LRRC71, LTBP1, LTBP3, LTBP4, LTC4S, LYPD3, MACROH2A2, MAFB, MAML3, MAMSTR, MAP3K6, MAP4, MAPK8IP1, MAPKAPK2, MATN4, MECOM, MEF2B, MEF2D, MELK, MEX3D, MICAL3, MICALL2, MLLT1, MLPH, MMP17, MORN3, MPZL1, MROH6, MRPL48, MSI2, MTMR4, MXRA5, MYO15B, MYOZ3, NAB2, NAGS, NANOS2, NANOS3, NASP, NAT16, NBEAL2, NCOA2, NEK7, NFASC, NFIC, NFKB2, NFKBID, NHERF2, NIBAN3, NKX2-1, NOL3, NOP53, NOTO, NOXO1, NPAS4, NPBWR1, NR1D1, NXPH3, ONECUT2, OPALIN, OR1D5, OSBP2, OTOF, OVOL2, PACSIN1, PARK7, PATZ1, PC, PCBD1, PCDH1, PCDH7, PFN3, PHF12, PHLDB1, PHLDB3, PIK3C2B, PIK3IP1, PKP4, PLAUR, PLD4, PLEC, PLPP2, PLXNA2, PNPLA2, POLL, PPP1R3E, PPRC1, PQBP1, PRAM1, PRCD, PRDM7, PRICKLE3, PROB1, PROCA1, PRR12, PRR15, PRR7, PRSS8, PSD, PSD4, PTH1R, PTH2, PTMA, PTPN12, PTPN18, PTPRK, PTX3, QTRT1, RAB35, RABAC1, RABGAP1L, RAD54L2, RAI1, RASEF, RASIP1, RBM44, RDH5, RGS14, RHBDF1, RIPK1, RNF207, RNF212B, ROPN1, RPGRIP1, RXRA, SAMD1, SAMD10, SAMD11, SAXO5, SCARF1, SCGB3A1, SCML1, SECTM1, SEMA5A, SEMA6A, SERINC2, SF3B3, SFN, SFXN3, SH3BP4, SHANK2, SHKBP1, SIPA1L3, SIX4, SKIDA1, SLC25A10, SLC2A4RG, SLC35B2, SLC39A4, SLC6A15, SMAD6, SMIM24, SMURF1, SMYD3, SNX32, SOCS3, SOS1, SOX12, SP8, SPACA6, SPACDR, SPAG4, SPATA2L, SPIRE2, SPMIP1, SREBF1, SRF, SSC5D, STMN3, STOX2, SYNGAP1, SYNGR3, SYT5, SYTL1, TAF5, TARBP1, TCHH, TECR, TEX44, TFAP2C, TFAP4, TFR2, TJP3, TLE2, TLX1, TMEM143, TMEM14C, TMEM217, TMEM53, TNFRSF12A, TP53INP2, TP53TG5, TRANK1, TRAPPC9, TRIM62, TRIO, TSC22D3, TTC9B, TUBB2A, TUBB3, TUBB4A, TYRO3, TYSND1, UBE2G1, UCK2, UNC93B1, URM1, UTRN, VAMP4, VCAN, VCL, VGF, VGLL4, VSX2, WAS, YY1, ZBTB2, ZBTB7B, ZBTB8B, ZC4H2, ZFHX3, ZFP36, ZFP36L1, ZFPM1, ZMIZ1, ZNF219, ZNF33B, ZNF414, ZNF467, ZNF518B, ZNF557, ZNF575, ZNF648, ZNF792, ZNF865, ZP3
Column: 41586_2026_10886_MOESM3_ESM.xlsx-Supplementary_Table_2-Unnamed_3

Genes (408): ABCA2, ACACA, ACBD3, ACO2, ADAM15, ADAMTS15, ADAMTSL5, AGRN, AK1, AKR7A2, AKR7A3, ALG11, ANKRD17, AP1B1, AP1S1, APP, ARF3, ARL3, ARL8A, ARSA, ARX, ASIC2, ASPNAT, ATF5, ATF6, ATP1B1, ATP5F1D, ATP6V0A1, ATP6V0E1, ATP6V0E2, ATP6V1F, BCAM, BHLHE40, BMP4, BRAP, BRK1, BUD23, C2orf72, C5AR2, C9orf78, CABIN1, CALR, CANX, CASTOR1, CASZ1, CBFA2T3, CCDC32, CCND1, CD63, CDK5, CELSR1, CEP170B, CERCAM, CHID1, CHPF, CHPF2, CHURC1, CLDN2, COA4, COA8, COPG1, COPS9, CPTP, CRELD2, CSRP1, CTSD, CUX1, CXCL16, CYB561, CYB5R1, CYFIP1, DCAF5, DDX6, DEGS2, DEXI, DNAJC30, DNAJC4, DNASE2, DPM3, DPP7, DUSP3, DUSP8, DYRK3, E2F3, EEF1AKMT3, EEF2, EEIG1, EFNA3, EHD1, EIF2S3, ELOVL5, EML2, ERCC1, ERCC2, ERGIC3, ESPN, ESR1, ETNK2, EVA1B, FAAP100, FAM174A, FAM234A, FAM53C, FAM89B, FBRS, FBXL18, FBXW9, FITM2, FKBP10, FLT4, FOXJ1, FOXRED2, FRMD8, FURIN, FUT3, GCAT, GFUS, GNPTG, GORASP2, GPR153, GPR37L1, GPS1, GRAMD2A, GRINA, GRN, GSDMA, GSS, GTF2H5, H2BC12, HELZ2, HEXA, HK1, HSD17B1, HSD3B7, HSPA1A, HSPA1B, HTT, ID3, IER3, IFITM10, IFT122, IGFBP4, IGFBP5, IGSF21, IL1RN, IL6R, IRF2BP2, IRX3, IRX5, IVD, IZUMO4, JAK1, JUN, KCNK6, KDM4B, KIAA0319L, KIAA0930, KIFC2, KMT2D, KRT15, KRT19, LAMP1, LAMP2, LAMTOR1, LGALS3BP, LHFPL5, LRG1, LRRN2, LTBP3, LY6E, LZTR1, MAML3, MAN2B2, MAP1LC3B, MAP2K3, MAPKAPK2, MARK4, MBOAT7, MEGF8, METRN, MFSD1, MKNK2, MMACHC, MOK, MORC4, MPV17, MPZL1, MROH6, MSI2, MSTO1, MUC1, MUC5B, MYCBP2, NAXE, NBPF1, NCDN, NECAB3, NECTIN2, NEK6, NEU1, NKAIN1, NOLC1, NPC2, NPDC1, NUCB2, NUDT16L1, ORMDL3, OSGIN1, P4HB, PAM, PARD6B, PDIA4, PDIA5, PDZK1, PFDN5, PGAP3, PGAP6, PGPEP1, PHB1, PHKG2, PIAS2, PIEZO1, PIK3C2B, PITPNA, PITPNM2, PITRM1, PKM, PLA2G15, PLCD3, PLEKHA6, PLXNA2, PMEPA1, POLR2L, PPDPF, PPIG, PPM1J, PPP1R3F, PRDX1, PRDX5, PRKAR1B, PRKD2, PRPS1, PRR7, PRSS22, PRTN3, PRXL2A, PSD4, PSKH1, PSMB5, PTGES, PTK6, PTPRF, PXMP4, PYCARD, RAB11FIP1, RAB11FIP5, RAB26, RAB3A, RAPGEF1, RAPGEFL1, RASL12, REEP6, RET, RGL2, RHOC, RHOT2, RHOV, RILPL2, RITA1, RNF11, RPL10A, RPL22, RSRC1, SAMD10, SAT1, SCAMP4, SCD, SCNN1A, SCOC, SDHC, SEC14L2, SELENOM, SELENOO, SELENOW, SEPTIN9, SERINC2, SFXN3, SH2D3C, SH3BGRL, SH3BGRL3, SHANK2, SLC12A9, SLC25A23, SLC2A1, SLC33A1, SLC33A2, SLC35A2, SLC35E1, SLC38A12, SLC43A2, SLC46A3, SLC50A1, SMG7, SMIM29, SNU13, SPATA20, SPG7, SPINT1, SPINT2, SPRING1, SPTAN1, SPTBN2, SRARP, SREBF1, SRP14, SRP9, SSR1, ST6GALNAC4, STARD10, STAT6, STC2, STMN3, STX4, SULT1A1, SULT1A2, SYNPO, SYT5, TAOK1, TAPBP, TBC1D16, TENT5C, TEX2, TFAP2C, TFPT, THEM4, TICAM1, TIMP2, TJP3, TLN2, TMC4, TMC6, TMCC1, TMCO1, TMEM120A, TMEM120B, TMEM132A, TMEM134, TMEM147, TMEM181, TMEM254, TMEM259, TMEM38A, TMEM54, TMEM9B, TNS2, TOB1, TOB2, TOLLIP, TP53INP2, TPD52L2, TPRG1L, TRIM56, TRMT1, TRUB2, TSPAN4, TTC39A, TUBA3D, TUBB2A, TUBGCP6, TUFM, TULP4, TUSC2, UAP1L1, UBE2G2, UBL5, UBR1, UBTD1, UBXN6, ULK3, UQCR11, URI1, URM1, UTRN, VAMP1, VAMP3, VEGFB, VEPH1, VMA22, VPS18, WDR24, WFS1, XAB2, YIPF2, YIPF3, YWHAG, ZBTB7A, ZCCHC17, ZFP36L1, ZG16B, ZMIZ1, ZNF428, ZNF552, ZNF587, ZNF587B, ZNF689, ZNF703, ZNF785, ZNFX1
Column: 41586_2026_10886_MOESM3_ESM.xlsx-Supplementary_Table_4-Unnamed_1; 41586_2026_10886_MOESM11_ESM.xlsx-ED_Fig_3c-Unnamed_1

Genes (753): ABCA1, ABCA2, ABCC3, ABCF3, ABCG1, ABHD11, ABR, ABTB2, ACBD3, ACHE, ACOX1, ACP6, ADGRE5, ADGRG1, AGRN, AHDC1, AHNAK, AKAP13, AKAP8L, AKT1S1, AKT2, ALCAM, AMOTL2, AMZ1, ANKRD13D, ANKRD34B, ANKRD42, ANXA11, ANXA9, AP1M2, AP1S1, AP2M1, AP3D1, APBB3, APC, APC2, APPBP2, APRT, AQP3, AREG, ARHGAP27, ARHGAP35, ARHGAP45, ARID3A, ARPIN, ARRDC1, ARSG, ASH1L, ATG2A, ATP11C, ATP2B1, ATP5MK, ATP6V0E1, ATP6V1G1, ATP7B, ATP8B2, ATP9A, BAG3, BAK1, BAZ2A, BBC3, BCAR1, BCAS1, BCKDK, BCL9, BCL9L, BCLAF3, BCORL1, BDKRB2, BFAR, BICDL1, BLOC1S4, BMF, BMP8A, BOK, BORCS6, BRK1, BRWD1, BST2, BTG2, C19orf33, C1QTNF6, C2CD2L, C2orf72, C6orf89, CACFD1, CACNG4, CALCOCO1, CAMK2N1, CAPN1, CAPNS1, CAPS, CAPZA1, CARD14, CASS4, CASTOR1, CBFA2T3, CCDC125, CCDC32, CCDC57, CCND1, CCNP, CD151, CD63, CDC37, CDC42BPB, CDC42BPG, CDK6, CDK7, CDKN1A, CDYL, CDYL2, CELF5, CELSR2, CEP170B, CERCAM, CFAP251, CFAP92, CGN, CHD2, CHD5, CHPF, CIC, CIPC, CIRBP, CKB, CLDN15, CLDN3, CLDN4, CLDN7, CLDN9, CLIC3, CLK3, CLN8, COL18A1, CORO1B, CORO2A, CPEB2, CPEB3, CPNE1, CRABP2, CREB3, CREBRF, CRIP2, CRISPLD2, CRY2, CSAD, CSNK1D, CSRP1, CST6, CTBS, CTIF, CTSD, CTTN, CTTNBP2NL, CTXN1, CUL9, CUX1, CXCL16, CXXC5, CYB561, CYB561D1, DALRD3, DAPK3, DBN1, DBNDD1, DBNL, DCAF5, DDA1, DDAH2, DDIT4, DELE1, DGKD, DHDDS, DHX40, DIO3, DIP2C, DLG5, DNAJC4, DNAJC5, DNASE1L1, DNM2, DOCK6, DPP7, DRC4, DSCAM, DTNA, DTX2, DUSP1, DUSP8, DYNC1H1, DYNLRB1, DYRK1B, DYRK3, EEF1A2, EEF2, EEIG1, EFNA1, EHD1, EHD2, EHMT1, EIF4A2, ELF3, ELFN1, EML2, ENTPD7, EPAS1, EPHA2, EPPK1, EPS15L1, EPS8L1, ERBB2, ERBB3, ERF, ERGIC3, ERICH1, ESRRA, ESYT1, ETNK2, EVI5, F11R, FADS3, FAM110A, FAM13B, FAM174B, FAM89B, FASN, FAXDC2, FBLIM1, FBXL15, FBXL16, FBXW5, FCMR, FCSK, FHIP2B, FILIP1L, FIS1, FLII, FLNA, FOSB, FOSL2, FOXA1, FOXK1, FSTL3, FSTL4, FUOM, FXYD5, GADD45B, GALNS, GALNT1, GARNL3, GATAD2B, GATD1, GCAT, GDF15, GFOD2, GIPC1, GNAI2, GNPTG, GOLGA2, GOLGA3, GPR108, GPSM1, GRAMD1A, GRB7, GRINA, GRN, GTF3C1, H2AC6, H2BC8, H3C10, H3C6, H4C8, HCK, HCN2, HDAC11, HDAC5, HEATR6, HELZ2, HES1, HES2, HID1, HLA-E, HM13, HOMEZ, HOXC13, HSD3B7, HSPB1, HTT, IDH2, IER2, IER5L, IFI6, IFT140, IFT52, IGDCC3, IGF1R, IL4R, IL6R, ING4, INHBB, INPP5A, INSR, IQCN, IRF2BP2, IRF2BPL, IRS1, ISG15, ITGA5, ITPKC, IVD, IZUMO4, JMY, JPT2, JUN, JUNB, KCNK6, KDELR1, KDM3A, KDM5B, KDM6B, KDM7A, KHNYN, KIAA0232, KIAA1671, KIF5C, KIT, KLC1, KLF9, KLHL24, KLHL36, KMT2A, KRT15, KRT18, KRT19, KRT32, KRT7, KRT8, KRT80, KRT81, KRT86, KTN1, LAMA5, LATS2, LDLR, LLGL2, LMTK3, LRCH1, LRP10, LRRC10B, LRRC8E, LRSAM1, LTBP1, LTBP3, LTBP4, LTBR, LXN, LYPD3, MACO1, MAFK, MAP1LC3B, MAP2K3, MAP7D1, MAPK11, MAPKAPK2, MARCHF2, MARCHF5, MARK4, MAU2, MAVS, MBOAT7, MED25, MEF2D, MEIS3, METRN, MFSD1, MGAT4B, MICALL2, MICOS13, MIDN, MIEF2, MIMS2, MINDY1, MISP, MLPH, MLXIP, MMEL1, MNT, MOAP1, MOB3A, MOSPD3, MOV10, MPV17, MREG, MRPS21, MRTFA, MTA1, MTIF3, MXI1, MYH14, MYL12A, MYL12B, MYL6, MYO15B, MYO18A, MYOF, NAALADL2, NATD1, NAV2, NBEAL2, NBPF15, NCOA3, NECTIN4, NFKB2, NHERF1, NHS, NHSL3, NIBAN2, NINJ1, NKAIN1, NME4, NOCT, NOP53, NOTCH3, NOVA2, NPDC1, NR1H2, NRBP1, NUDT18, NUDT22, NUMBL, OBSL1, OCEL1, OGA, OGFR, OLFM2, OPLAH, ORAI3, ORMDL2, OSBP, OSR2, OTUD5, P2RX2, P4HA2, PABPC4, PACS1, PARD6B, PAX8, PBXIP1, PCNX3, PCSK1N, PCSK4, PCYT1A, PCYT2, PDGFB, PDLIM7, PDPR, PERM1, PEX11A, PEX16, PFDN6, PFKFB3, PGLS, PGPEP1, PHLDB1, PIEZO1, PIK3C2A, PIK3C2B, PIK3IP1, PIP5K1C, PITPNM2, PLBD2, PLCB3, PLCD3, PLEC, PLEKHA6, PLEKHB2, PLEKHG5, PLEKHM1, PLEKHN1, PLIN3, PLPPR2, PLXNA1, PLXNA3, PMEPA1, PMPCB, PNPLA2, PODNL1, POFUT2, PPL, PPM1G, PPP1R13L, PPP1R15B, PPP1R37, PPP2R5B, PRDX5, PRICKLE2, PRKCD, PRR15L, PRRC2B, PRRT3, PRSS22, PRSS8, PSAP, PSD4, PSENEN, PTOV1, PTPRF, PTRH1, PTRHD1, PTTG1IP, PXN, PYCARD, QARS1, QSOX1, RAB17, RAB30, RAB3D, RAB6A, RAB9A, RABAC1, RAPGEF2, RASA3, RASAL1, RASEF, RBM4, RBMS1, RDH13, RFNG, RFX5, RHBDF1, RHOBTB3, RHOC, RHOF, RHOV, RHPN1, RILPL2, RNF11, RNF19A, RNF213, RNF223, RNF41, RNFT1, ROMO1, RPL13, RPL18A, RPL22, RPL28, RPL3, RPL39, RPS18, RPS5, RPS9, RRAS, RTL8C, S100A10, S100A11, S100P, SAMD10, SBNO2, SCARB1, SCD5, SCN1B, SCO2, SDC2, SEC16A, SEC31A, SELENBP1, SELENOW, SEMA6C, SEPTIN9, SERPINB6, SERTAD1, SETX, SFXN3, SGSH, SGSM2, SH2D3A, SH3BGRL3, SH3BP4, SH3GLB2, SHFL, SHKBP1, SIPA1L1, SIX4, SLC12A4, SLC12A9, SLC16A6, SLC22A5, SLC26A11, SLC27A1, SLC2A1, SLC2A11, SLC2A6, SLC33A2, SLC35A2, SLC35E1, SLC43A2, SLC44A2, SLC7A6, SMIM29, SMIM5, SNAPC3, SNAPC4, SOWAHB, SOX4, SPATA13, SPATA20, SPINT1, SPINT2, SPPL2B, SPRN, SPSB2, SPTAN1, SPTBN2, SREBF1, SRP14, SRRM3, SSB, SSH3, ST8SIA6, STAU1, STK25, STX1A, STX4, STX6, SULF2, SUSD6, SVIL, SWSAP1, SYCE3, SYNGR3, SYNPO, SYT10, SYTL1, TAPBP, TAX1BP3, TBC1D2B, TCEAL3, TCEAL4, TCF25, TEAD2, TENT5B, TEP1, TESMIN, TFAP2C, TFF3, TFPT, THBS3, TICAM1, TIMP1, TIMP2, TLCD2, TLE1, TLN1, TM7SF2, TMC4, TMEM120B, TMEM121B, TMEM132A, TMEM134, TMEM141, TMEM184A, TMEM205, TMEM221, TMEM38A, TMEM40, TMEM63C, TMSB10, TNFRSF12A, TOLLIP, TOP2B, TP53INP2, TPT1, TRAF7, TRAPPC6A, TRIM2, TRIM56, TRIM62, TRIM8, TRIP10, TRIP12, TRIP6, TRPM4, TRPT1, TSC22D1, TSC22D3, TSC22D4, TSTD1, TTC39A, TTC9, TUBA1A, TUBB2A, TUBG2, TUFT1, TUG1, TUSC2, UBA1, UBB, UBC, UBE2Q2, UBL5, UBXN1, UCP2, UGDH, ULK1, UNC13D, UPK1A, UPK2, UQCR11, USP9X, UTRN, VASP, VAV1, VGLL4, VHL, VMP1, VPS11, VPS13B, VPS18, VPS28, WBP1L, WBP2, WIPI1, YPEL2, YWHAG, YWHAZ, ZBTB4, ZBTB7A, ZDHHC22, ZDHHC9, ZFAND3, ZFHX3, ZFP36, ZFP36L1, ZMYM2, ZMYND8, ZNF217, ZNF251, ZNF287, ZNF428, ZNF467, ZNF483, ZNF512B, ZNF552, ZNF587, ZNF605, ZNF652, ZNF785, ZNF862, ZNFX1, ZNHIT1, ZSWIM6
Column: 41586_2026_10886_MOESM3_ESM.xlsx-Supplementary_Table_4-Unnamed_2

Paper: PMC13558077 (part 1 of 3)
